Paper: PMC7149984
Source: Rummagene, which extracts columns of genes from supplementary tables. Genes are given as human symbols even where the study used another organism, and not in the table's order.

Column: main.nxml--Cytokine
Caption: a number of mouse cytokines have been described and are routinely used in research (**Table XI**)  Major Sources, Cellular Targets, and in Vivo Effects of Select Mouse CytokinesaIFN-α, IFN-βIFN-γIL-1α.IL-1βIL-2IL-3IL-4IL-5IL-6IL-7IL-8IL-9IL-10IL-11IL-12IL-13IL-14IL-15IL-16IL-17IL-18GM-CSFTNFTGF-β
Genes (14): IL13, IL3, IL4, IL18, IL11, IL15, IL9, IL6, TNF, IL7, IL10, IL5, IL2, IL17A
